Source: Rummagene, which extracts columns of genes from supplementary tables. Genes are given as human symbols even where the study used another organism, and not in the table's order.

Genes (12): GNG10 GNG11 GNG12 GNG13 GNG2 GNG3 GNG4 GNG5 GNG7 GNG8 GNGT1 GNGT2
Column: main.nxml--Gene_symbol
Caption: determined that γ subunits are a family, their expression in mammalian tissues was examined (**Table 4**)  Genomic location and tissue-specific expression of human Gγ subunitsa,bGNG1GNG2GNG3GNG4GNG5GNG7GNG8GNG9GNG10GNG11GNG12GNG13

Paper: PMC9678972
